Source: Rummagene, which extracts columns of genes from supplementary tables. Genes are given as human symbols even where the study used another organism, and not in the table's order.

Genes (5): ASCC2, RBBP4, RICTOR, SH3RF1, SLC10A7
Column: 40001_2025_2899_MOESM1_ESM.docx-3-Supplementary_Table_4_The_circRNAs_validated_by_qRT-PCR_3

Paper: PMC12261635
